Paper: PMC10616796
Source: Rummagene, which extracts columns of genes from supplementary tables. Genes are given as human symbols even where the study used another organism, and not in the table's order.

Column: Table2.XLSX-Supplementary_Table_2_3-Unnamed_1; Table2.XLSX-Supplemental_Table_S2-Unnamed_1; Table4.XLSX-Supplementary_Table_2_3-Unnamed_1; Table5.XLSX-Supplementary_Table_2_3-Unnamed_1; Table3.XLSX-Supplementary_Table_2_3-Unnamed_1
Caption: Click here for additional data file
Genes (93): PDE2A, BMPR1A, DLL4, RB1, CPLANE2, APC, TBX3, AXIN2, GATA5, TBX20, TWIST1, SLIT3, SLIT2, ZBTB14, ERBB3, NOTCH1, TBX5, NOG, ZFPM1, TGFB1, BMP5, EMILIN1, FGF8, ROCK1, TGFB2, TGFBR2, SMAD6, RBM24, MSX1, PRDM1, TGFBR1, HEY2, SHOX2, HEY1, NFATC1, TGFB3, RBPJ, HEYL, CCN1, SMAD4, TMEM100, NAGLU, CITED2, TNFRSF1A, ROBO1, CDH11, RHOA, TBX2, JAG1, STRA6, MSX2, NOS3, SCX, ENG, CRELD1, GATA4, BMP4, BMP2, BMP7, SNAI2, ADAMTS9, GSK3B, BMPR2, HECTD1, ACVRL1, MTOR, ELN, GJA5, DCHS1, ROBO2, OLFM1, MEF2C, EFNA1, APLNR, MATR3, NOTCH2, FOXF1, GATA3, SNAI1, MDM4, SOX9, ISL1, ACVR1, TIE1, NKX2-5, SMAD2, FGFRL1, MDM2, ADAMTS5, NPPA, ROCK2, SOX4, TNFRSF1B

Column: Table1.XLSX-Sheet1-Unnamed_1
Caption: Click here for additional data file
Genes (138): CAV1, CAMK1, FLT1, SHH, BGLAP, JAG1, BMPR1B, TGFBR1, PPARG, TNFRSF1B, ARG2, EMILIN1, ROBO1, ROCK2, NOS2, SLIT2, AXIN2, PRKCA, KCNJ2, PSEN2, BMPR2, NOTCH1, VEGFB, B3GAT3, PLXNA2, TGFB1, BMP2, RXRA, SLIT3, PSEN1, RXRG, GUCY1A1, ROCK1, TGFB3, VEGFA, NOTCH4, TBX3, GATA4, RXRB, FGF8, TIE1, WNT2, JAG2, ELN, HSP90AA1, MATR3, SNAI2, SNAI1, HEY2, WNT4, PAX6, ENG, NPPA, BMP4, GATA6, MSX2, TBX20, BMP7, KLF2, SMAD4, TGFBR2, ACVRL1, RHOA, ACVR1, GRIN2D, PRKAR1B, MDM4, NOG, NOTCH2, NOS1, UFD1, GLI3, SOX9, NOS3, WT1, GUCY1B1, ZNF236, HSP90AB1, DKK1, DLG4, PTCH2, RUNX2, AXIN1, GATA5, SCNN1D, GSK3B, HSP90B1, TBX2, SHOX2, ADAMTS9, PIGF, SNAI3, SMAD2, TWIST1, VEGFC, ISL1, MCTP2, RB1, SMAD6, HECTD1, RARA, ACTA2, PPP3CA, ROBO2, DLL1, CDH11, DLL3, TGFB2, TBX5, NFATC1, RARB, BMPR1A, APC, TNFRSF1A, CDH5, SMO, GLI1, TBX1, SLC35B2, HEYL, MMP2, NKX2-5, RBPJ, MSX1, DLL4, GJA5, PDE2A, APLNR, SEMA3C, BMP5, GLI2, HEY1, PTCH1, ADAMTS5, NOTCH3, CRELD1, FGF2, RARG
